Paper: PMC4842929
Gene lists read by software from the paper's tables and supplementary files (Rummagene). Names were converted to human gene symbols, whatever the organism studied; row order is not kept.

Column: fcvm-03-00009.nxml--Gene
Caption: So far, 23 genes have been related to BrS (Table **1**)  The 23 reported susceptibility genes for BrSSCN5AGPD1LCACNA1CCACNB2bSCN1bKCNE3SCN3bHCN4KCND3KCNJ8CACNA2D1KCNE5RANGRFKCND2TRPM4SCN2BPKP2ABCC9SLMAPKCNH2SCN10AFGF12SEMA3A
Genes (20): ABCC9, CACNA1C, CACNA2D1, FGF12, GPD1L, HCN4, KCND2, KCND3, KCNE3, KCNE5, KCNH2, KCNJ8, PKP2, RANGRF, SCN10A, SCN2B, SCN5A, SEMA3A, SLMAP, TRPM4
